Paper: PMC10073569 (part 3 of 3)
Source: Rummagene, which extracts columns of genes from supplementary tables. Genes are given as human symbols even where the study used another organism, and not in the table's order.

Column: Table_2.XLSX-Table_S11-Unnamed_2
Caption: MAD value of top300, and functional enrichment analysis was performed: RL (3,700 rumen-specific genes, **Supplementary Table S5**)  Click here for additional data file
Genes (538): AAAS AARSD1 ABLIM2 ABRA ABTB3 ACACB ACBD4 ACSM5 ACTA1 ACTC1 ACTN2 ACTN3 ADAMTS20 ADCY2 ADPRHL1 AGBL1 AGBL5 AHCYL2 AKAP6 ALPK2 ALPL AMPD1 ANAPC10 ANAPC11 ANGPT1 ANK1 ANK3 ANKRD1 ANKRD2 ANKRD37 ANKRD6 ANO5 AP5B1 AP5S1 APOO APTX AQP4 ARHGAP24 ARL11 ARPP21 ARSG ART1 ART3 ASB12 ASB14 ASB15 ASB16 ASB18 ASB4 ASB5 ATP1A2 ATP1B4 ATP2A1 ATP2B2 B3GALT4 B3GAT1 BBS12 BCAP29 BEST3 BOLL BPGM BRCA1 CA14 CA3 CACNA1S CACNA2D2 CACNB1 CACNG1 CACNG6 CAMK2A CAMK2B CAMSAP1 CAND2 CAPN3 CASQ1 CASQ2 CATSPERQ CAV3 CAVIN4 CBLL1 CBLN4 CCDC159 CCDC174 CCDC71L CCDC92 CD69 CDH15 CDK5RAP1 CDNF CEP57L1 CES2 CHMP4C CHRNA1 CHRNA10 CHRNB1 CHRNE CKM CKMT2 CLCN1 CLCN4 CLPP CMYA5 CNKSR1 CNKSR2 CNOT4 COBL COIL COMP COQ10A CORO6 CPEB3 CPT1B CPXM2 CRCP CRHR1 CRLF3 CRPPA CSRP3 CTNNA3 CTXN3 CUTC DAPK2 DET1 DHDH DHRS7C DKK1 DNAJB5 DNAJC16 DOHH DPF3 DPH1 DUS4L DUSP26 DUSP29 EEF1A2 EFL1 ELMOD2 EMG1 ENHO ENO3 ENOX2 EPM2A ESF1 EYA1 EYA4 FABP3 FAM184A FAM184B FAM199X FANCI FAXC FBP2 FBXO40 FGF11 FGFR4 FHIP1A FITM1 FKBPL FOXJ3 FOXO6 FOXP2 FRMD3 FRZB FSD2 GADL1 GARIN5A GDAP1 GDF11 GLE1 GLI4 GMPR GPR157 GPS1 GRPEL2 GSTZ1 GTF3A HABP2 HAUS2 HHATL HJV HMGA1 HOXA10 HOXC10 HPF1 HRC HSPB2 HSPB7 IGFN1 IKZF5 IMPACT ING2 ING3 INHA INTS13 IP6K3 ITGB6 JMJD6 JPH1 JSRP1 KAT8 KBTBD12 KBTBD8 KCNA5 KCNA7 KCNG2 KCNJ11 KCNJ12 KCNN3 KCNQ5 KCNT1 KCTD5 KIF16B KIF21A KIZ KLHDC1 KLHL23 KLHL27 KLHL30 KLHL33 KLHL38 KLHL40 KLHL41 KY LBX1 LDB3 LIMK2 LIN9 LINGO1 LIPG LMOD2 LMOD3 LNX2 LRFN3 LRP3 LRRC14B LRRC2 LRRC20 LRRC30 LRRC39 LRRC72 LRRTM3 LSMEM1 LYPLA2 LYPLAL1 LYSET LYSMD1 LYSMD3 LZTS3 MAFA MANSC4 MAP2K4 MAP3K7 MAP3K7CL MAPK4 MAPT MB MBLAC2 MCHR1 MED29 METTL13 METTL15 METTL21C MGARP MICAL2 MIPOL1 MLIP MMAA MOSPD1 MPI MRLN MRPS17 MSANTD4 MSH3 MSTN MTIF2 MTIF3 MTMR2 MYADML2 MYBPC1 MYBPC2 MYF6 MYH1 MYH2 MYH3 MYH4 MYH6 MYH7 MYH7B MYH8 MYL1 MYL11 MYL2 MYL3 MYL6B MYLK2 MYO18B MYOD1 MYOG MYOM2 MYOM3 MYOT MYOZ1 MYOZ3 MYPN NADK2 NAE1 NANOS1 NAPEPLD NCAM1 NEB NEK4 NEURL2 NMRK2 NOS1 NR2C1 NRAP NT5C1A NTMT2 NUDT12 NUDT17 NUP43 OBSCN OCRL OR51E1 OR51E2 ORAI1 P2RX5 P2RY1 P2RY2 PAK4 PANX2 PAPOLB PCGF6 PDE4C PDE4D PDE8B PDSS2 PDZD9 PEBP4 PERM1 PHKA1 PHOSPHO1 PIGH PITX3 PKIA PKNOX1 PLAAT1 PLCD4 PLEKHA3 PLPP7 PNCK POC1B POGZ POLR3C POLR3F POMGNT2 POP4 POPDC1 POPDC2 PPDPFL PPEF1 PPM1J PPP1R14C PPP1R27 PPP1R3A PPP1R3D PPP1R8 PPP1R9A PRC1 PRCC PRCP PRIM2 PROB1 PRR32 PRUNE1 PSTK PTP4A3 PTPN3 PTPRR PYGM R3HCC1 R3HDM1 RAB29 RABGGTA RAD9B RAET1G RAPSN RBFOX1 RBM20 RBM24 RFXAP RGS14 RHOBTB2 RIOX2 RNF128 RNF207 RNF214 RPL3L RPRD1A RRAGD RSPO2 RTN2 RTP3 RYR1 SAMD1 SAMD11 SAV1 SCAF4 SCD5 SCHIP1 SCN1B SCN3B SCN4A SCN4B SCX SEL1L3 SEMA6C SERAC1 SGCA SGCG SH3RF2 SHISA2 SIX2 SIX4 SLC16A6 SLC22A16 SLC25A42 SLC25A43 SLC2A12 SLC33A1 SLC8A3 SLC9A2 SLC9A5 SLCO5A1 SLN SMCO1 SMPX SMTNL1 SMTNL2 SMYD1 SNX15 SNX24 SOS1 SOX6 SPATA2 SPATA25 SPEG SPTB SPX SRL SRPK3 SRSF12 SSX2IP STAC3 STAMBPL1 STAU2 STRIP2 STYXL1 STYXL2 SYNGR1 SYNJ2 SYNPO2L SYPL2 TACC2 TAF5 TAGLN3 TAMALIN TANC2 TBC1D12 TCEA3 TECRL TESK1 THAP6 THAP9 TIMELESS TMEM117 TMEM120B TMEM143 TMEM161A TMEM233 TMEM242 TMEM38A TMEM62 TMOD4 TMT1B TMUB1 TNMD TNNC1 TNNC2 TNNI1 TNNI2 TNNT1 TP63 TPPP2 TRDN TRIM45 TRIM54 TRIM55 TRIM63 TRIM68 TRIM72 TRMO TRMT6 TUBA4A TUBA8 TXLNB UBE2C UBE2O UBE2QL1 UCP3 UNC45B UNC93A UNG UPRT USF3 USP2 USP45 VGLL2 VRK1 WFIKKN2 WNK2 XIRP1 XIRP2 YAE1 YIPF7 YLPM1 ZBTB41 ZDHHC21 ZDHHC6 ZMAT5 ZNF23 ZNF385B ZNF394 ZNF641 ZNF750 ZNF774 ZNF786 ZNF853
